Source: Rummagene, which extracts columns of genes from supplementary tables. Genes are given as human symbols even where the study used another organism, and not in the table's order.

Genes (20): AMACR, CCND2, CDKN1C, CDKN2A, DLC1, EPB41L3, GOLM1, HDAC1, IGF2, KDM6B, MME, NKX3-1, PDLIM4, PIM1, PSCA, PTEN, RASSF1, RB1, RNASEL, TP53
Column: 12935_2023_Article_3084.nxml--Genetic_Biomarkers
Caption: involved in the irinotecan metabolic pathway. A polymorphism in the UDP-glucuronosyltransferase encoding gene UGT1A1 (UGT1A1***2**)  Types of genetic polymorphisms (SNPs) in various drugs-related genes associated with the outcome of pharmacotherapy of prostate cancer patientsCYP17A1rs743572CYP19A1rs4775936CYP1B1HSD3B1rs1856888HSD17B2rs7201637HSD17B3HSD17B4AKR1C3ABCB1rs1128503rs1045642ABCB11ABCG2SLCO1B3SLCO2B1rs1789693rs12422149GNRH2SHBGARATP7AABCC6ABCB4ESR1rs2234693rs9340799NR3C2YB-1HIF1AARRDC3FLT1SKAP1FBXO32BNC2TACC2ALPK1LSAMPCCL17NAT2PSMD7PPAR-δrs2016520rs1883322rs3734254rs7769719rs4148943MON1BGSTM3GSTP1CATCHST3rs730720rs4148950rs1871450rs4148945SLC28A3SLC5A6SLC10A2SULT1C2LRP2rs3944004rs830994rs3770613rs831003EGFIRS2TGFBR2BMP5IL18APCrs497844BGLAPEDN1rs2070699CASP3TRMT11rs6900796COMTKIF3CIFI30CDONGABRA1PALLDVEGFASYT9rs16901979,rs7931342

Genes (62): ABCB1, ABCB11, ABCB4, ABCC6, ABCG2, AKR1C3, ALPK1, APC, AR, ARRDC3, ATP7A, BGLAP, BMP5, BNC2, CASP3, CAT, CCL17, CDON, CHST3, COMT, CYP17A1, CYP19A1, CYP1B1, EDN1, EGF, ESR1, FBXO32, FLT1, GABRA1, GNRH2, GSTM3, GSTP1, HIF1A, HSD17B2, HSD17B3, HSD17B4, HSD3B1, IFI30, IL18, IRS2, KIF3C, LRP2, LSAMP, MON1B, NAT2, NR3C2, PALLD, PSMD7, SHBG, SKAP1, SLC10A2, SLC28A3, SLC5A6, SLCO1B3, SLCO2B1, SULT1C2, SYT9, TACC2, TGFBR2, TRMT11, VEGFA, YBX1
Column: 12935_2023_Article_3084.nxml--Gene_Name

Paper: PMC10585889
